Source: Rummagene, which extracts columns of genes from supplementary tables. Genes are given as human symbols even where the study used another organism, and not in the table's order.

Genes (1913): RAPGEF6, CLINT1, CAMK2D, MX1, EPSTI1, SSBP4, KLF12, DAPP1, PARVG, FBXL17, SNX6, EEF1B2, CSNK1A1, CD44, IREB2, TNIP1, SNX29, TAF1D, CREBBP, AVL9, DDT, ATP2A3, ARHGEF6, SUSD6, APH1A, NOSIP, SAT1, SMG6, PDXDC1, POU2F1, SFSWAP, AFG3L2, DOCK10, MAP4K5, PSMB8, RALGAPA1, PMS1, WWP2, HIGD2A, RNF7, CCDC50, AGGF1, LHPP, TAB2, LAMTOR5, ATOSA, CCND3, PLXNC1, NOL7, ARFGEF1, EIF3G, RACK1, LBH, MZB1, PARP1, SNRPB, IDS, CEP170, UBR4, ARHGAP4, UBB, RPL26, TRANK1, ARL8B, SLC4A7, CIB1, HLA-DRB1, SLAMF6, PPM1G, TYW1, MAPK14, EPN1, FAM178B, CDK12, PKN2, AHSP, AKT3, ASCC3, RHOB, BLOC1S1, TMEM175, MARCHF1, SRSF10, RALGAPB, SESN1, SPOCK2, HP1BP3, RB1CC1, NR3C1, CAMK1D, FNBP4, EIF4H, HBM, PFDN5, VPS13B, PRRC2C, NBPF14, RNF149, SEPHS2, LY6E, ATP5IF1, RPN1, NCOR1, ZNF331, EPB41, KHDRBS1, SYNE1, CKS1B, MBD5, AP1G1, SEMA4D, DUSP1, SELPLG, DCTN1, MSN, GOLGB1, NLRC5, TMED8, PLEK, ATP5ME, PSMB10, TNFRSF14, NDUFC2, IL10RA, RNASEK, SUCO, SF3B1, GAK, BCL10, SIN3A, ATP5F1D, ACYP2, RCOR1, NHERF1, EIF2S2, SYK, RPL14, CNTRL, OSGEP, ISG15, TMUB1, TERF2IP, EIF2AK3, NME2, POGZ, TNKS, CNOT2, TAF1, MICU2, RANBP1, H4C3, TOP1, MGAT5, UBR1, RNGTT, R3HDM2, CDK14, PLAC8, USP24, MYCBP2, DIP2B, ARHGEF3, ISG20, KCNAB2, CCNL2, CCDC93, LTB, RPL10A, SWAP70, LARP1, MAN2A1, SPIDR, API5, MTSS1, MAP2K5, BCAP31, DYNLL1, CHST11, GNPTG, SP140L, HERC1, RAPGEF1, ARHGEF7, SEL1L3, HLA-DMB, CCND2, DMXL1, HSP90B1, GNA12, CHCHD3, EHD1, PLP2, LYN, ATXN10, ASXL1, ACAP2, RPL34, COA8, SMARCC2, DYM, RSL24D1, MAT2A, RPL7, DYRK1A, TSNAX, NBN, DNAJA2, TBC1D1, CDC73, RASSF3, JMJD1C, SMG7, MAX, FUT8, SLC25A1, XPO1, PTK2B, RPL35A, GOLM2, NUFIP2, PSMA2, ZRANB2, H1-4, DNAJB14, FCRL3, COP1, RNF216, NIPBL, TGOLN2, OAS1, FARS2, LAMP1, TSPAN13, GNB1, PPP2R1A, PTEN, NME4, SIPA1L1, SCAMP3, MTOR, TESC, HLA-DRB5, DOCK8, CHCHD10, GGA2, TRAPPC10, VPS13C, MT-ND1, PARN, SLC4A1, ARHGAP24, MCM3AP, MRPL23, EPS15, CDC50A, STK17B, NSMAF, PBRM1, RPRD2, SPTBN1, TRAM1, RPL3, NUCB1, HSPA8, PI4KA, ERC1, STAG1, ABCC1, SLC25A24, FCHSD2, PIK3AP1, ICE1, PMAIP1, NT5C2, MICOS10, PTPN12, GPCPD1, RPS27A, WASF2, CHD2, SERPINB1, BPTF, FBXW7, COMMD3, SF3B2, MTDH, SRPK2, CEP350, LSP1, DDX3Y, TMEM41B, EIF3K, ANKLE2, ZC3H18, IKZF3, RERE, MARCHF8, BLVRB, PIK3R5, CNN2, NAA50, ZHX2, SETX, XAF1, ITCH, CCDC91, PHIP, HLA-F, KLF6, OLA1, SETDB1, MAP3K5, SLC38A10, TBCK, MORC3, CBX3, MAPRE2, LCN2, DHRS7, RASSF2, COX16, RPL9, SESN3, IFI16, ZFAND3, ELL2, BABAM1, RNASEH2C, ARID1B, CKS2, HMGN2, RNF4, BICD1, SUMF1, RPL13A, ARB2A, NCOA2, FDFT1, RNF111, SELENOH, EIF4B, GATAD2B, SPAG9, RPS28, SLC25A6, RBCK1, STK10, COG5, NCF4, ANKRD13A, OSBPL8, HIPK2, RAC2, MICAL3, SNRNP200, PF4, ACTR2, CLIC4, NFATC2, RPS7, CAPZB, ECH1, ATF7IP, PAN3, ZFC3H1, RIPOR2, S100A10, G3BP1, CNDP2, VGLL4, RIC1, RPIA, PLEC, YWHAH, CD99, PRPF8, PPP3CC, SYVN1, DDX24, RHOF, ATP5PF, NKTR, SEC24B, DGKD, SYNGR2, PIP4K2A, PSMF1, ZFP36L1, EEF2, RPL35, HERC4, BCL2, VCP, KMT2C, TIMM13, MRPS21, PTPRC, FRYL, SNX9, LNPEP, CCAR1, DNAJC3, FOXO1, MANBA, ANXA11, PRRC2A, TCF25, MIF, COMMD10, MAP2K1, TNIP2, FUNDC2, LPGAT1, YWHAB, RNASET2, DLG1, GMDS, RPL23, RPL30, HPS1, USP15, GSK3B, KDM6A, CDC42SE2, TMEM62, ARL6IP1, TUBB, JAK1, CLIC3, RPS20, SMAP2, IKZF1, TNFAIP3, TSPO, ZFP36, SIPA1L3, RPS11, CREBZF, TTC17, PTMA, TSPAN3, AFF1, VTI1A, ASH1L, SSH2, KDM2B, PDPK1, PUM1, FGR, RASSF5, DYNC1I2, UIMC1, HMGB1, HSPA9, SYNE2, DIAPH1, HERPUD2, SOS1, ALAS2, TNS3, CELF2, TCIRG1, YTHDC1, GTF2E2, GAPDH, CLEC16A, TRAK1, SMAD2, C18orf32, ANTXR2, RGS19, RNF38, ARMC8, LIMD1, MYO9A, GPHN, PPP4R3A, SEPTIN7, SNRNP70, SPEN, TMEM219, MBP, PAFAH1B1, SKP1, COBLL1, HUWE1, ANXA7, HECTD1, SF3A1, MSI2, BMP2K, AGTPBP1, TENT2, ACAT1, USP14, NRBP1, RABEP1, DDOST, SCAF8, EFR3A, TSC22D3, NDUFAF6, SH3BP1, YTHDF3, S100A9, ESYT2, SNRPG, CHMP4A, TOMM6, CDK2AP2, PRKAR2A, ZEB2, APBB1IP, AFF4, POLR2J3, UMAD1, EMD, OXR1, RHOG, MAPK8IP3, ANKRD11, TNKS2, DYNLT1, RPS26, TMED10, ERICH1, DMAC1, STK38, VRK2, GLCCI1, KYNU, MAP4K1, TCEAL8, EML4, SERP1, KAT6A, TMX4, PSMC6, BECN1, CANX, ANKHD1, CBL, CHMP7, ZBTB1, USP11, CHIC2, SCIMP, EMB, UBXN4, RAB11FIP1, EHMT1, CFLAR, ADNP, ATP5MC2, UBE3A, SDHA, CD3E, NAMPT, GNB2, YBX1, GNG7, UVRAG, ELMO1, DENND1B, PHF20, NME3, UQCRB, REV3L, CYBC1, KANSL1, CSDE1, FOXP1, RESF1, PSMC1, RETN, HIVEP1, CIAO1, WDR1, CDC42SE1, PPP4R3B, CUL3, PDS5B, LSM12, RAP1GDS1, PXK, NAPA, IQGAP2, TTC39C, TMBIM6, PRPF40A, HLA-E, SAFB, TOP2B, BDP1, CHD8, GYPA, VPS8, ADAR, CST3, OTUB1, LCOR, LUC7L, RPS13, ASAH1, UTRN, RPSA, MRPL12, ZCCHC10, TACC1, INVS, AKNA, NFE2L2, USP9Y, ST6GAL1, FBL, USP47, XBP1, STAT1, TAOK1, PCBP2, SREBF2, STAG2, UBTF, PAPSS1, ZCCHC7, SPTLC2, RPN2, MLF2, USP22, HMBS, POMP, SPCS3, BCAS4, PCMTD1, LRPPRC, UBE2Q2, ELF1, LONP2, XRN1, IMMP2L, MIS18BP1, KDM2A, ATP5MJ, SEC61A1, ADAM8, BST2, APP, JUND, SLMAP, RBM26, ADAM17, USP33, H3-3A, RFX7, RPS29, SMIM7, DOCK2, FBXO11, SP4, PPP1R18, CCNT1, FCER1G, C1orf56, FOXN2, RBL2, LMBRD1, CUX1, QKI, AP1M1, RPL36A, CEMIP2, KLHL5, SETD2, DIS3L2, PRPF6, P2RY8, MKNK2, KDM3B, FBXO21, UBE2D2, LRCH3, VCL, ZNF644, SELENOK, MAML2, ANKRD36C, TNRC6A, UBR5, HERC2, PHF21A, RNPC3, CLASP1, ARHGAP15, HBP1, NIN, TMEM80, GON4L, DEK, SYNGR1, MYO5A, KRTCAP2, ACTN4, EP400, NDUFA13, CLASP2, DUSP22, RPS6KA3, ZNF721, GNPTAB, KLC1, MTPN, RBM33, ANAPC5, UBE2C, FPGS, GABARAP, PTPN4, CRTAP, SHMT2, BAZ1B, RPA3, GNLY, NT5C, GOPC, ZDHHC20, KPNA1, DNAJC10, SFPQ, GZMH, RAB8B, CAPN7, HEMGN, HSH2D, IP6K1, COMT, MARK3, LCP1, GNAS, TLK1, TWF2, BRD2, SETBP1, CTSH, RGS2, ANKRD28, OGA, MACF1, MIDEAS, CCNH, EEF1E1, SPTAN1, SASH3, RPL21, CYCS, CD27, YTHDC2, BOD1L1, BCL11A, PKM, HMGN1, ETNK1, RPS27, UBE2H, UBA52, SUB1, MAP4K4, HLA-C, BAZ2A, PCED1B, SLC23A2, ERGIC1, ITPR2, RABGAP1, OGT, SCAF4, OPA1, ASXL2, KCNN4, RILPL2, ALKBH7, EIF5B, RLF, VPS13D, SVIP, EIF4A2, IFI44L, AGPAT5, RAB14, IL32, ZC3HAV1, SSBP2, NUP88, SYNRG, NSD1, RIPOR1, CYTH1, RPS25, DIAPH2, IRF7, PHACTR1, TTC7A, MRPL43, EVI2B, GSTK1, OGDH, NAAA, NPTN, RNF138, WAC, TMEM179B, CDC37, SQSTM1, TOMM20, CD2AP, RUNX1, CALM1, RBM6, IMP3, SPIB, TMED4, IRF1, STARD7, ATP8A1, PDS5A, HDAC8, FIP1L1, TMEM131L, MARCHF6, SCLT1, ITFG1, RBM39, RALGPS2, CCDC88A, ZNF318, COPA, TNRC6B, ADAM28, HLA-B, KDELR1, MICAL1, PEAK1, RNF213, MRPL55, NEDD9, EIF4G3, PHTF2, MT-CO1, NEDD8, PTGES3, SMNDC1, HDAC9, ANKRD12, FGD3, GZMA, TMOD3, HIPK3, VPS37B, RPS21, ZNF148, STAU1, CLIC1, CHMP1B, WWOX, UTY, CD53, RABGAP1L, XRCC5, HBG2, CRLF3, ARPC5L, RIN3, USP3, INO80E, COX7A2, R3HDM1, TYMP, MT-ND2, KIAA0040, SP110, ARID5B, MEF2A, FOS, PPP3R1, HOOK3, PRKACB, RNF130, DDX17, GOLPH3, SMARCC1, MSH3, CEP57, CD24, GIGYF2, ZNF207, PIP5K1B, IGLL5, CCDC6, NDUFA9, RPL7A, PARP12, ZFP36L2, SARAF, FCMR, AFF3, EIF2AK2, VMP1, P2RX5, SS18, RPL17, DENR, PIM2, ATAD2B, PIK3CA, LARP7, PPP3CA, AUP1, ALCAM, PTPRCAP, PMF1, CNST, CAPRIN1, ID2, PHYKPL, ATG5, CYBB, CD36, TRRAP, DEFA4, TMPO, TCL1A, CUL4A, TCF4, DICER1, MAP3K8, RB1, EEF1D, ENTPD4, TCOF1, NUP58, TP53I13, CMTM6, SRSF1, AIP, EIF3L, ARL4C, POLD4, CTSC, TRPT1, REV1, HBA1, SYF2, FARP2, WDR33, PUM2, NAA25, ROCK1, EDRF1, RC3H2, CTNNB1, ACP5, SUPT6H, MAN1A2, MGST3, CALM2, MPG, RSRP1, ARRB2, KDM5A, PNRC1, SRRM2, TMEM259, ATG16L2, BACH1, OSBPL3, BRAF, PSD4, ZEB1, KMT2E, ATP9B, ARL6IP5, TASOR, ATM, NOP53, TBK1, C12orf57, DCAF6, STK4, DIDO1, ATRX, HNRNPU, PSMA1, RANBP2, GM2A, RAP1B, SP100, RSBN1, TRIP12, POLR2J, DCAF8, SMG1, MPHOSPH8, SECISBP2, SMCHD1, IFITM3, MRPL1, CUL1, ERO1B, MT-CO2, HCST, SPCS2, IL2RG, SP140, GYPB, NFAT5, NUMA1, UBE2E2, CSNK1G2, SECISBP2L, EP300, MDFIC, TXNDC11, MGAT1, CHURC1, OARD1, RABEP2, CD37, IFNGR2, NCKAP1L, CYTIP, CDK19, ZNF107, CSNK2B, RPS9, HSD17B4, BCAS3, AZU1, AHNAK, LLPH, ADD3, SND1, COTL1, CREB1, RPL37A, MT-ATP8, MED15, PPP6R3, KRAS, SP3, PPP1R9B, ITSN2, NFX1, SUPT5H, APPL1, SKAP1, TFAM, PPP1R15A, ZMYND11, ZNF292, RPS10, FLT3LG, STAT3, PRKCE, TRA2B, RSF1, ZNF217, RPS23, PARP4, PREX1, FLNA, USP25, ATP11B, RPS6, SLC75A1, EGLN2, ARHGEF2, SBDS, CASC3, FAR1, THOC7, UBE2J1, CLTC, SLIRP, AUTS2, NRDC, CCDC88C, OSTF1, MED13, CTSB, NACA, NDFIP1, SLC25A36, WDFY4, RHBDD1, ATP5MC1, HNRNPM, NPEPPS, USF2, BLK, PEBP1, TNPO1, PPDPF, C1GALT1, FLOT2, SEPTIN9, PRKDC, BTN3A1, SCAMP2, PNPLA2, ST8SIA4, SENP5, TPM4, PRKCB, TMF1, TANK, ADD1, NSD3, SMC5, TBC1D9B, RECQL, ARHGAP25, LCP2, USP34, CYRIA, TRPC4AP, HMGN4, UBR3, TLE1, ARGLU1, PPM1B, MEF2C, TRPM7, GNAI2, PPP6R2, DMTF1, ITGA4, HSPA4, PPP2R5E, DDHD1, RPL28, IGFLR1, ZNF638, SF1, AKIRIN2, CHD6, RPLP1, RPL15, TCF12, MIA3, PCNA, SET, PTBP3, JAK3, SMAP1, SPINT2, MCPH1, DHRSX, ADSS2, HM13, PTTG1, UBQLN1, DNAJC1, MT-ATP6, H2AZ1, PPP1R10, RAB3GAP1, SELENOW, EXOC2, AP3B1, TBCA, TBC1D5, ZYX, WIPF1, TP53INP1, CD86, KIF2A, RPS17, PAG1, MIER1, RPL22, IRF8, FTH1, ERCC5, CDK17, BACE2, SGMS1, AKAP13, CYFIP2, REEP5, TBC1D22A, INO80, RHOC, PHF3, MT-ND4, ITPR1, GOLGA4, NUP153, DTX3L, MRPL34, TNFRSF1B, SH3BP5, UBAC2, SRRT, KPNB1, EEF1G, MAPKAP1, ANKRD17, PLEKHO1, ATP2B1, SMARCB1, CFD, ZNF800, MT-ND6, MRPL28, RPL31, TRIM44, CAPN2, CIRBP, SUDS3, ACTR3, ARHGAP30, HSP90AB1, CD74, RAB1B, ZFR, SCAPER, ARID2, TM9SF2, SRSF3, CYB5R3, PYCARD, RCOR3, NDUFB1, FXYD5, ILKAP, KMT2A, RPL27A, CCNY, MTMR14, RASA3, KAT6B, CAPG, RAF1, NCOA7, PTPN11, RELB, ARHGDIA, SLC25A3, TTC3, HNRNPF, TAF15, VIM, NGLY1, BIRC3, CENPC, SEL1L, CEP95, MED13L, FYRD1, EPC1, EIF4G2, POU2F2, GRB2, KDM5D, USP6NL, MYH9, NME1, PRKAR1A, TRIM22, UQCRFS1, FBXO9, KLF2, ANKRD44, SLC9A7, PIK3CD, HNRNPA1, NFKB1, S100A8, BLTP1, CORO1B, ADAM10, NFKBIA, LGALS1, USP10, CHD4, MYL4, DNAJC15, SPPL2A, RASA2, LSM5, IARS2, RHEX, ISCU, USP4, NCOA3, VAV3, GTF2I, EIF3A, KAT8, DDX6, RUBCN, TSPYL2, RPL19, PPIB, SUN2, SRSF11, AK1, PFKP, CNPPD1, FBXW11, CDC42, CHPT1, PAK2, ERBIN, RPL18A, HELZ, SLC30A9, IQSEC1, PRRC2B, IL7R, PARP15, EZR, MBNL1, CD52, CEP85L, ARHGAP17, PLCL2, PIAS1, RASSF1, SIK3, IFT57, RAB10, FAF1, MDN1, SERPINB9, BLOC1S2, GLUL, RNF19A, PTBP2, SSR3, ZBTB38, HMGB2, MT-ND4L, FUS, CNOT6L, FNBP1, RPL13, RALA, PARP9, PTPN6, UHMK1, FOXJ3, BORCS5, RPL23A, PDE4D, VPREB3, PCM1, PHF1, TIAL1, RIC3, MT2A, S100A6, CNPY3, GRK3, UBE2G1, LIMD2, CSNK1G3, HNRNPA2B1, ARID1A, FLII, RPLP0, FAM120B, RPS6KA5, TMEM154, NOP58, CDK13, STIM1, DUSP2, PTPN22, HBB, MON2, SRPRA, PNRC2, APC, CNOT4, ADGRE5, VPS4B, EFCAB14, ME2, STX12, RSBN1L, CD46, GLS, CDK6, REL, TCEA1, ECE1, MARCKS, SNRPE, TCERG1, COPE, RAD51B, CTSG, YWHAG, STAG3, ETV6, GIT2, NEK7, EXOSC10, VCAN, RRBP1, BTG2, YBX3, PDE7A, TMEM131, SF3B3, RFTN1, GPBP1L1, TMBIM4, ADK, TGFBR2, RPLP2, ANKRD10, GNA13, PPP4R2, UBE2L6, GLUD1, EPB42, IL4R, SMARCA5, FBXL20, BTAF1, PIBF1, TRAF3, IRAG2, CR1, TPR, S100A11, CLEC2B, BACH2, WAS, LRRFIP1, LYST, RPL38, TGFB1, THEMIS2, TAF3, OFD1, ATXN2L, HNRNPL, METAP2, SYTL1, LRCH1, MTG1, CA2, RBM25, ELANE, CYRIB, SLC38A1, NUMB, CARD11, HNRNPUL1, PLCG2, SMU1, GYPC, ATP5F1A, LEMD3, NONO, SHISA5, UBC, NFKBIZ, SLC44A2, TMEM14C, HTT, PSMA4, PDCD6IP, TLK2, NCOA1, HPS3, GOLGA8B, ATP5MF, HLA-DQB1, TAGLN2, SCRN1, CAB39, IER3IP1, CDV3, TMEM109, BSG, INTS11, ARHGEF1, EEA1, CREB3L2, JAK2, PRDM2, RPL27, CARHSP1, AMBRA1, LATS1, HBA2, LMBR1, ANKIB1, NICOL1, VPS41, ARPC4, TLE3, ARAP2, ACBD6, GRSF1, UBE2I, MPO, RASA1, FNDC3A, CXXC5, IFITM1, CALR, SPG11, PDE4B, TRIM27, TNFAIP8, MARCHF7, BORCS7, SPPL3, IFI6, MDM2, RPL4, DCAF5, ZNF92, SLC25A32, UGCG, ZNF106, CNPY2, VKORC1, RPS16, PANK2, TRAPPC9, BANK1, WSB1, ERH, MAPK1IP1L, CIITA, ATP5F1E, USP48, CA1, C11orf24, XPO4, GAPT, TLN1, SRPK1, RBM8A, WNK1, ABHD14B, SETD5, GLG1, RAB2A, MAP4, GADD45GIP1, GRN, CCNT2, ATR, WDFY2, DENND6A, CCL5, FYN, ANO6, MAN2B1, TARS3, PACS1, DEF6, ALG13, HADHA, PSPC1, CWF19L2, TPP2, FKBP5, HECTD4, LAPTM5, LUC7L3, TMSB4X, PRTN3, XPO6, JARID2, ITGB1, NSMCE1, SDR39U1, KLF1, NSMCE2, CAST, LRRK2, CHD1, PATL2, TRAPPC8, CALHM6, RAB6A, TBL1XR1, EIF3E, FCGR2B, ZNF652, ATP5MG, SNX1, SLAIN2, ILF3, MLLT10, MLLT6, R3HDM4, FAM13B, ALOX5, IER2, DHX9, ANXA2, TAGAP, FLI1, HDLBP, EBF1, RAB11B, ANXA4, IFITM2, NDUFA11, POLR2A, LSM3, PTDSS1, F8A1, TULP4, ETFB, TRIR, PPIA, SH3BGRL3, PGD, TUBA1B, RPL22L1, ATXN1, ZZEF1, CASP8, SCFD2, RPS27L, NDE1, GMFG, LMAN1, RREB1, TOMM5, PSMA6, HPCAL1, SH3KBP1, CDKN1B, RNF168, KPNA4, TFEB, PAX5, ARIH1, LYZ, NDUFB8, EXOC4, HIF1A, TRIO, GLO1, RASAL3, OSBPL9, ZMYM2, FTL, NEK9, GTF2B, RBMX, MKLN1, PELI1, PPBP, KLRB1, VHL, DCTN4, TMC8, PJA2, ATP6V1G1, SOD2, SMIM1, LUC7L2, EWSR1, PSAP, NAA10, OSBPL10, TOR3A, CAMP, TMED5, FCRL1, TMEM87A, ITGB2, GNG5, CD55, YY1AP1, AHCTF1, PPP1R12A, PIKFYVE, TET2, ANXA5, AATF, PRDX2, LRRK1, HCLS1, C1orf162, ATP6V0C, RPL10, B4GALT1, RPL7L1, GSAP, RPL37, RFX3, RC3H1, ITGB7, MT-ND5, C11orf58, VOPP1, MOB1A, PTPN18, UHRF2, OAS2, IDH2, CDC42EP3, SEC31A, DNM2, PBXIP1, ARL2, ELF2, STMN1, MYO9B, ODC1, UBR2, ACSF3, EIF4G1, DENND4A, PHKB, JAZF1, LPP, DPYD, FOXN3, MTR, ARHGEF18, ACIN1, PARP14, LSM14A, GNG2, SHFL, MAP3K2, CD69, MALT1, BRD4, SMIM30, CASP4, ATXN7L3B, ZBTB20, MICU1, CSK, PICALM, FOXO3, MNAT1, RAB5C, SPSB3, RPS3A, USP9X, ABLIM1, RASGRP2, PSMC3, PIP5K1A, LENG8, CYLD, LARP4B, MT1X, BNIP2, AFTPH, ARF1, UQCRQ, S100PBP, GPI, RUNX3, MT-CO3, UBA1, PRKCD, SDF4, ARL15, GAB2, TAPBP, PCGF5, RPS14, VAMP2, COX8A, ANP32E, PTPN1, EMG1, DCAF7, NUP210, SMAD3, ATP5PO, PCLAF, PSMB9, SENP6, CDC14A, RAB24, CABIN1, ARCN1, CD164, INPP5D, CD82, NADSYN1, SEC62, YME1L1, TRAF5, ARHGAP45, MAP3K4, DOCK11, SNRPB2, DDIT4, CSKMT, MCTP2, ARFGEF2, PSMB3, RNF126, SNRPD1, RPS2, RHOA, TMEM87B, UCP2, MPC2, NUTF2, CDK5RAP3, PFDN4, CBLB, ARID4B, M6PR, LRBA, NLRP1, NUP214, SRSF4, GRINA, FHIT, AP1B1, ITFG2, STXBP2, PCBP1, SRP19, RPS12, SMARCA2, SERINC1, EIF5, PLD4, DYNC1H1, ACTB, DENND4C, PHC3, TUT4, CUL5, CXCR4, MTCH1, NAP1L1, USPL1, SMDT1, RAB31, VPS36, ELOVL5, MCL1, TAP1, NRF1, KDM4B, KDM4C, CD79B, PHB2, NOTCH2, SEC13, PGLS, ADPGK, PIK3R1, FAU, TPM3, DEFA3, CFL1, SMIM14, PARP8, SPI1, NUP98, RBM17, TMEM141, MAP3K14, SLC25A13, KLF13, MBNL2, VPS13A, ABI1, ARF5, BIRC6, RAB3GAP2, RNF10, PLAAT4, LRRFIP2, BRWD1, WDFY1, SMYD3, IFNAR2, REPS1, YWHAZ, THADA, BCL7A, EIF1AY, CNBP, ACTG1, YLPM1, ELOB, TLE5, NT5DC1, SEPTIN6, LST1, FRG1, IQCB1, CDKAL1, QRICH1, MAP3K1, UROD, HBD, NBAS
Column: 41591_2025_3623_MOESM3_ESM.xlsx-Supplementary_Table5-Unnamed_93

Genes (599): TNFAIP3, TP53INP1, NOL7, CAPRIN1, PRDX2, JUN, GYPC, PSMA1, BLVRB, ROMO1, KLF13, EIF4G2, FLNA, RAB6A, CTSD, RPS21, CD52, SLC25A3, SH3BGRL3, NHERF1, DONSON, COX6A1, RPL35A, HM13, RPL10A, P4HB, ARHGEF1, DDX17, HBG2, RPS4X, RPLP0, HUWE1, ITM2B, CD68, IGLL1, RPS28, TGOLN2, EVI2B, RPLP1, GNG7, RPS16, CD79B, CALR, PLEC, RAB24, TRIB1, RABGAP1L, PELI1, ATP5ME, DNAJC3, VPREB3, RPL22, PSMA6, HLA-B, PCBP2, MIF, FKBP2, GNAS, CREB3L2, DERL3, SIRAL2, GRINA, AKNA, SLC38A10, JUNB, CDC42EP3, HYOU1, SVIP, YWHAZ, SLC25A39, MT1F, GYPA, EEF1G, MSN, PRRC2B, MYH9, ALAS2, JCHAIN, KHDRBS1, ASAH1, ANKRD17, LTB, CLIC3, EMB, EIF3L, IL17RA, MGAT1, RRBP1, H1-4, FAM178B, POMP, TOP2A, TMED10, PPIA, PIK3R1, DUSP1, PECAM1, SRPRA, ACTB, PRPF8, UBE3A, H1-10, AHSP, SYF2, TXNDC11, KCTD12, DNAJB9, ISG15, SYNGR2, HP1BP3, TUBB, CD79A, COMMD3, BCL2, FNBP1, RACK1, FKBP3, HLA-F, SPCS3, FYN, VPREB1, GNLY, PAFAH1B1, CST3, ATXN1, RPL7A, RNF213, CDKN2D, SEC62, RAPGEF1, MICOS10, RPS27, HLA-DRA, GLG1, KDM2A, HNRNPM, PFN1, CXCR4, VCAN, GAB1, NFKBIA, CCL4, CDC42SE1, AP2S1, SMIM1, GRN, RPS26, MT1E, RESF1, TMSB10, LDHA, TMEM156, SEC61B, CRIP1, TCF25, RPL23, CD74, DNAJC1, CTSZ, PRKAR1A, NME4, HNRNPF, RPL37A, MX1, TCEA1, UBE2G1, HLA-E, H2AZ2, HSPE1, HLA-DRB1, ITGA4, RPL6, ELMO1, ATP5PD, PPP1R15A, RABAC1, MACF1, CTSS, UBA52, UBB, ZNF593, PSAP, ZBTB38, RBM3, HIGD2A, RPL18A, TLK1, FCN1, PYHIN1, ETFB, RPS3A, MT-ND2, SSH2, ZFAND3, PTMA, SLC25A5, NEDD8, RPS27A, RPL35, CDC37, TMBIM4, SMAP2, SYNE2, DDOST, SKAP1, MT-ATP6, TXNDC17, AOAH, GBP5, CSTB, NFKBIZ, RPS6, IL7R, RIC1, AKR1A1, CNBP, SRRM2, TOP1, RPL15, CA2, RPL38, RPS2, MYL4, ACTN4, ATP5IF1, FAM133B, TYMP, CCND1, CFLAR, HMGB2, HERC2, LY6E, DPM3, PTGDS, USP3, MS4A6A, TMPO, SYNE1, ZFP36L2, S100A9, PCLAF, TRIM22, RPL23A, PSMB10, APLP2, ARHGAP15, H2AC6, MS4A1, RPS10, RELB, HLA-C, RPL8, SYVN1, DOCK8, ADGRE5, NDUFB8, MT-ND4, HERPUD1, TUBA1B, S100A11, CD99, SSR4, PPBP, GNG5, VOPP1, HSP90B1, TMED4, KLF6, ACTG1, UQCRB, ZEB2, AIF1, ANXA2, LYST, AREG, SERP1, IKZF1, S100A8, HSP90AB1, DUSP2, TOMM5, GSTP1, SELENOM, MRPS24, MT-ND6, MARCHF1, MBNL1, ARID1A, ACAP2, RHOC, RPN2, IER2, RPL21, YBX1, ATP5PO, EIF1AY, FPR1, EZR, NDUFA13, RPL7, CCL5, RPL3, FTL, RPS11, S100A6, PRRC2C, TMEM167A, RPS20, NUP214, RPL22L1, AK1, SELENBP1, RHOG, SNRPB2, NDUFA11, GLUL, HEMGN, RPL13A, PPIB, SELENOK, RPL13, HLA-DPB1, NIPBL, SLAMF7, AKAP13, MNDA, GSR, RPL4, GABARAP, TMX4, RPL27A, CD14, PSMC3, SEPTIN9, CD8B, H1-2, RPL10, EIF4G1, SEC31A, PDE4B, CFL1, KLRB1, FOS, VKORC1, PSME2, ATP5MJ, ATP5MC2, CHMP4A, USP15, CD44, RPSA, TXNDC15, MON2, RPS17, GZMB, CALM2, NOP53, RPL27, HMBS, SEL1L3, TPM4, FNDC3B, EIF5B, SSR3, PKM, CDK2AP2, TXNIP, MGST1, AHNAK, TXN, PGD, CHCHD10, PRTN3, NDUFC2, IFITM1, NDUFC1, MT-ND4L, IL6ST, PLP2, USP34, GNPTG, CA1, SELPLG, VCP, CAPG, PARP8, MT-CO3, SPI1, PRKCH, LYZ, RPL9, ITGB2, HBA2, ELL2, GAPDH, TMEM258, RNF10, RAB2A, H4C3, HLA-DRB5, MRPL23, ZNF706, ATP5MC3, CD3E, CD46, RPL34, PSMC1, HBD, FOSB, SELENOW, RPS29, CAMP, RETN, NOP10, TRAM1, ZC3HAV1, DEFA4, RPL17, BANF1, SND1, PNPLA2, LSP1, MT2A, UROD, TAPBP, ALKBH7, POLR2A, PSMA2, RPL31, MT-ATP8, NUDT22, SAT1, FBXW7, GRB2, PPDPF, BST2, PFDN5, LIME1, TCL1A, KMT2C, SLC4A1, JUND, NAAA, UBE2L6, HSPD1, PSMB8, SPON2, HDLBP, FRG1, IFI27, EEF1D, PAK2, RPS14, DPYD, RHOA, RPLP2, TMEM179B, SYNRG, TRMT112, FCHSD2, STAT3, ARID1B, S100A10, IFITM3, COX8A, STAT1, SMCHD1, KDELR1, ZFP36, PIM2, MT-CO1, NUCB1, PYCARD, IFITM2, CTSB, HBM, RHOB, HCLS1, RAB10, IFI6, CSNK2B, SQSTM1, PRDX3, HBQ1, BTG1, MEF2C, RPS25, HBB, SERF2, RASA2, NCF2, RAP1B, RPL26, BRD2, RPN1, HBA1, HSPA8, IRF1, MGST3, NRDC, KLRF1, EIF4A2, HMGB1, LCP1, ZYX, MRPL52, RAC1, RPL30, LGALS1, RNF149, SEC14L1, MRPL41, WBP1, BTG2, CDKN1A, ARPC5L, GZMA, VPS36, FAU, KRTCAP2, SAMHD1, TYROBP, IL10RA, EIF2S2, EIF2AK3, ST6GAL1, CIMAP1B, SIK3, ARSA, EIF3E, STK17B, MED13L, POLD4, SEC13, ACTR3, OST4, COX5A, GYPB, KLF1, TUBB4B, OGT, WAS, MTLN, HELZ, TTC17, EIF4H, EPB41, ENO1, S100A12, HIPK2, SYNGR1, MCL1, NME2, SDF2L1, SEC61A1, SLC25A6, GPX1, VIM, VAMP2, PTPRC, LAP3, CD9, CALM1, ATXN2L, WASF2, NR3C1, ANXA5, NPEPPS, CLTC, YWHAB, CIRBP, CLIC1, KLF2, TPM3, SDF4, PF4, ATP6V0C, RAC2, NDUFB3, NAMPT, B4GALT1, MT1X, ACIN1, TRPT1, TAP1, ETV6, GNB2, NUCB2, NME1, ZBTB20, HMGN2, ECH1, CYBB, CANX, FKBP5, NICOL1, IQGAP1, SEPTIN7, NAP1L1
Column: 41591_2025_3623_MOESM3_ESM.xlsx-Supplementary_Table5-Unnamed_101

Paper: PMC12176642 (part 10 of 10)
